Source: Rummagene, which extracts columns of genes from supplementary tables. Genes are given as human symbols even where the study used another organism, and not in the table's order.

Genes (1813): AASDHPPT, ABCA1, ABCA6, ABCC11, ABCC2, ABCC8, ABCD2, ABCG1, ABI1, ABI2, ABITRAM, ABL1, ABLIM2, ABRACL, ABTB3, ACACB, ACOT7, ACTB, ACTG1, ACTL6B, ACTN4, ACTR10, ACTR2, ACVR2B, ADA, ADAM11, ADAM23, ADAM33, ADAM8, ADAMTS1, ADAMTS16, ADAMTS3, ADAMTS7, ADAMTSL3, ADAMTSL5, ADAT3, ADCY4, ADGRD1, ADIPOR2, ADORA2A, ADRA1D, ADRA2B, AEBP1, AFAP1L1, AGBL4, AGO2, AIMP1, AJUBA, AKAP5, AKR1C1, ALDH16A1, ALDH1A2, ALDH1A3, ALDOA, ALYREF, AMACR, AMDHD1, AMIGO1, AMPH, ANAPC16, ANK1, ANKHD1-EIF4EBP3, ANKMY2, ANKRD12, ANKRD24, ANKRD31, ANKRD37, ANKRD44, ANKUB1, ANO2, ANO3, ANO5, ANXA6, AOPEP, AP1S1, APBA3, APLP2, APMAP, APOLD1, ARAP1, ARF3, ARF5, ARHGAP17, ARHGAP20, ARHGEF10, ARHGEF16, ARHGEF3, ARHGEF40, ARHGEF5, ARHGEF9, ARID1B, ARID2, ARID3B, ARK2C, ARL3, ARL4C, ARL4D, ARL6IP1, ARMCX5, ARMH4, ARRDC2, ASAH2B, ASB2, ASIC2, ASMTL, ASPSCR1, ASXL1, ASXL2, ATAD1, ATAD3C, ATF7, ATG4B, ATM, ATOH8, ATP11A, ATP11C, ATP13A1, ATP1A1, ATP1A3, ATP2B1, ATP2B2, ATP2B3, ATP4A, ATP5F1A, ATP5MC3, ATP5MF, ATP5MG, ATP5PB, ATP6AP2, ATP6V0C, ATP6V0D1, ATP6V1A, ATP6V1B2, ATP6V1C1, ATP6V1C2, ATP6V1E1, ATP6V1G2, ATP6V1H, ATP8A2, AUP1, AVEN, AXIN1, B3GALNT1, B4GALT2, B4GALT6, BACE2, BAG4, BAIAP2L1, BARD1, BASP1, BAZ1A, BBS12, BBS9, BCAS2, BCAT1, BCAT2, BCDIN3D, BCL2, BCL2A1, BCL2L1, BCL2L11, BDNF, BEND3, BEX1, BEX5, BFSP1, BHLHA9, BIRC3, BLID, BLTP3B, BLVRA, BMP1, BNC2, BNIPL, BOLA3, BORCS6, BORCS8-MEF2B, BRD10, BRF1, BTBD8, C10orf62, C11orf87, C12orf43, C14orf132, C14orf93, C15orf61, C17orf107, C17orf67, C1QL3, C1QTNF5, C1QTNF6, C1orf226, C2, C20orf204, C2orf80, C8orf88, C9orf153, C9orf85, CACFD1, CACNA2D3, CACNB1, CACNB2, CACNB4, CACNG3, CADPS, CALB1, CALCOCO2, CALHM1, CALHM6, CALM1, CALM3, CALY, CAMK1G, CAMK4, CAP2, CAPNS1, CARD10, CARMIL1, CARTPT, CASP10, CASP8AP2, CBLN4, CCDC102A, CCDC117, CCDC141, CCDC142, CCDC183, CCDC184, CCDC194, CCDC24, CCDC59, CCDC81, CCDC85C, CCDC87, CCKBR, CCNA1, CCNA2, CCNB1, CD200, CD22, CD276, CD99L2, CDC42BPG, CDC42EP2, CDC6, CDCA7L, CDH12, CDH13, CDH18, CDH22, CDH26, CDH7, CDH9, CDK11A, CDK14, CDK5, CDK5RAP2, CDKL5, CDO1, CDS1, CEND1, CENPB, CEP104, CEP15, CEP192, CEP295NL, CEP350, CEP41, CERS4, CFAP221, CFAP36, CFAP92, CFLAR, CGAS, CHCHD10, CHCHD6, CHGB, CHI3L1, CHI3L2, CHIC1, CHL1, CHML, CHN1, CHRDL1, CHRM1, CHRM4, CHRNA6, CHRNA7, CHST3, CHST8, CIMIP5, CIP2A, CISD1, CITED1, CITED2, CKAP2, CKMT1A, CKMT1B, CLASRP, CLCN2, CLCN7, CLDN15, CLEC18A, CLEC1A, CLEC2L, CLEC4D, CLGN, CLIC6, CLK1, CLK3, CLMN, CLN6, CLSTN3, CLTC, CLVS2, CMTM1, CNGB1, CNIH1, CNIH3, CNKSR2, CNKSR3, CNN2, CNOT2, CNTN5, CNTNAP1, COG1, COL18A1, COL26A1, COL9A1, COLGALT1, COPS4, COPS7A, COQ3, CORO2A, CORO7, COX19, COX5A, COX6C, CPA4, CPLX1, CPM, CPNE1, CPQ, CPT1B, CR1L, CRACR2B, CRADD, CREB3L1, CREBBP, CREBRF, CREG2, CRH, CRHR2, CRIPTO, CRMP1, CROCC, CRTAP, CRTC1, CRTC3, CRY1, CRY2, CRYM, CSF1, CSRNP3, CST7, CTAGE4, CTBP2, CTDSP2, CTSA, CTSB, CTU1, CTXN2, CTXN3, CUX2, CXCL1, CXXC1, CYB561, CYB561A3, CYB5B, CYP20A1, CYP2C8, CYP2E1, CYRIA, DACH2, DAPK1, DAZAP1, DCAF17, DCLRE1A, DCT, DDA1, DDIT4, DDX24, DDX39A, DDX56, DENND2A, DENND4B, DEPDC1B, DFFB, DGCR8, DGLUCY, DHRS11, DIP2A, DIPK2B, DIRAS1, DIRAS3, DLC1, DLD, DLEU7, DLG5, DLGAP1, DLK1, DLK2, DLL1, DLX1, DLX5, DMTF1, DMXL2, DNA2, DNAH11, DNAH6, DNAJA2, DNAJC5G, DNASE1, DNASE1L2, DND1, DNLZ, DNMT1, DOCK1, DOCK6, DOCK9, DOK6, DOT1L, DPCD, DPH7, DPP6, DPY19L2, DRC5, DRD5, DTX2, DUSP1, DUSP4, DUX4, DYNC1I1, DYNC1LI2, DYNLRB1, DYNLT2, DZIP3, E2F4, EBF4, EBLN2, EDA, EEF1A2, EEF1D, EEIG2, EFCAB13, EFNA3, EFNA5, EFR3A, EGFL7, EGR3, EHMT1, EID2, EIF4A3, EIF4E3, EIF5A2, ELAVL4, ELF1, ELF2, ELK4, ELMO3, ELMOD1, ELMOD3, ELN, ELOVL3, ELOVL4, EMC1, EML6, EMSY, EN2, ENC1, ENGASE, ENO2, ENTPD3, EP300, EPDR1, EPHA6, EPHA7, EPHX1, EPHX4, EQTN, ERG28, ERICH3, ESPNL, ESRRG, EVA1B, EVA1C, EXTL2, F3, F7, FABP3, FAM133B, FAM162A, FAM163A, FAM167B, FAM174C, FAM229A, FAM234B, FAM241B, FAM3C, FAM78B, FAM81A, FANCB, FANCC, FANCL, FAR2, FARP2, FARSB, FAT3, FBLN7, FBXL2, FBXL8, FBXO16, FBXO5, FBXW10B, FBXW12, FBXW7, FCGBP, FCHSD1, FEV, FFAR4, FGF12, FGF13, FGF14, FGF9, FGL1, FH, FHL1, FIGN, FKBP1B, FLRT3, FLT4, FNDC4, FNDC5, FOXD1, FOXD2, FOXF1, FOXJ1, FOXL2, FOXL2NB, FOXO1, FOXO4, FPR1, FPR3, FREM3, FREY1, FRMPD4, FRRS1L, FRS3, FRYL, FTSJ3, FUNDC1, FXYD2, FYCO1, FZD3, FZD9, G3BP2, GABARAPL1, GABRA1, GABRA3, GABRA4, GABRA6, GABRB1, GABRB2, GABRD, GABRG2, GABRR2, GAD1, GAD2, GADD45A, GAL3ST3, GALNS, GALNT17, GALNTL6, GAP43, GAPDH, GAS1, GATA2, GCN1, GCNA, GCNT4, GDA, GDAP1, GDF11, GDF7, GFPT2, GFRA2, GGA1, GGCT, GGT1, GHITM, GHRL, GIPR, GJB3, GJB6, GJD2, GK, GKAP1, GLDC, GLIPR1, GLMN, GLO1, GLP2R, GLRA2, GLRB, GLT1D1, GNA14, GNB5, GNG13, GNG2, GNG3, GNPDA2, GNPTAB, GNRH1, GOLGA4, GOLT1A, GOT1, GPAT4, GPATCH2, GPBP1L1, GPI, GPLD1, GPR146, GPR158, GPR17, GPR22, GPR35, GPR4, GPR83, GPR84, GRAPL, GRB10, GREM2, GRIA2, GRIA3, GRIK2, GRINA, GRK3, GRM1, GRM7, GSKIP, GSPT2, GSTA1, GSTA4, GTF2A1, GTPBP6, GUCY1B1, GUF1, H1-1, H1-10, H1-6, H2AC21, H2BC6, H3C1, H3C6, H4C1, H4C12, H4C4, HACD1, HAMP, HAPLN1, HAPLN4, HAUS5, HBP1, HCCS, HCN1, HCST, HDAC1, HEXD, HEY1, HEYL, HHAT, HIC1, HMCN2, HMG20B, HMGB3, HMGN4, HNRNPA2B1, HNRNPH1, HNRNPH2, HNRNPM, HOOK1, HP1BP3, HPCA, HPRT1, HRH2, HS6ST2, HSD17B1, HSD17B7, HSPA1A, HSPA1B, HSPB3, HSPB9, HTR2A, HTR3B, HTR7, ICA1L, ID3, IDNK, IFI30, IFIH1, IFIT3, IFT38, IGSF3, IGSF9B, IHO1, IKBKB, IL10, IL1B, IL1RAP, IL32, IL3RA, IL4I1, IL5RA, IL7R, IMPG1, INA, INF2, ING5, INHBC, INMT, INO80D, INPP5K, INPPL1, INSM2, INSR, INTS7, INVS, IPCEF1, IQGAP1, IQGAP3, IRF7, ISCU, ISLR, ISYNA1, ITFG1, ITGA11, ITGA5, ITGB1BP2, ITGB5, ITGBL1, ITK, ITPR3, ITPRID2, ITPRIP, IVNS1ABP, IZUMO1, JADE2, JADE3, JPT1, KANK1, KANK2, KANSL1L, KAT2A, KAT6A, KBTBD12, KCNA1, KCNA2, KCNA4, KCNAB2, KCNB2, KCNC2, KCNC3, KCNE4, KCNIP1, KCNJ2, KCNJ3, KCNJ6, KCNK3, KCNQ3, KCNQ5, KCTD1, KCTD16, KDM4B, KDM5A, KDSR, KGD4, KHNYN, KIAA0319, KIAA0825, KIAA1549L, KIF1C, KIFAP3, KIRREL2, KLC4, KLF15, KLF4, KLHDC4, KLHDC9, KLHL14, KLHL35, KLK5, KLRC4, KMT5C, KPTN, KRI1, KRT222, KRT5, KRT7, KRTCAP3, KTN1, LAMA5, LAMP5, LATS2, LBHD1, LCN10, LCN6, LCOR, LCORL, LDLRAP1, LEAP2, LETM2, LGMN, LHX1, LIG1, LIMD1, LIME1, LIMK1, LINGO1, LINGO2, LLGL2, LMBRD2, LMLN, LMNTD2, LMO4, LMO7, LNX1, LONRF2, LPA, LRATD2, LRCH4, LRP5, LRRC1, LRRC17, LRRC2, LRRC28, LRRC38, LRRC40, LRRC45, LRRC49, LRRC53, LRRC69, LRRC71, LRRC73, LRRC8B, LRRTM4, LRTM3, LSM11, LSMEM1, LSS, LTO1, LY6K, LYG1, LYLDT1, LYNX1, LYRM9, LZTFL1, MAD2L1BP, MAEL, MAFB, MAFF, MAFK, MAGEC1, MAGED1, MAGEE1, MAGEE2, MAGEL2, MAL2, MAMDC2, MAMDC4, MAML1, MAN2A1, MAP1A, MAP1B, MAP1LC3A, MAP2, MAP3K11, MAP3K12, MAP3K21, MAP7D2, MAP9, MAPK7, MAPKAPK2, MAPRE3, MARCHF11, MARCHF4, MARCHF8, MARS2, MAS1, MAVS, MBOAT1, MBTD1, MCAT, MCHR1, MCHR2, MCM4, MCM7, MCTS1, MDH1, MDH2, MDK, MECR, MEF2C, MEPE, MEST, METTL16, METTL23, METTL27, MEX3A, MFGE8, MFRP, MFSD12, MGAM, MGAM2, MGAT1, MGAT4C, MIA, MICALL2, MICB, MID1IP1, MKNK2, MLKL, MLLT11, MLLT6, MMAA, MMP21, MOAP1, MOB2, MOK, MORC3, MORC4, MORN4, MPC2, MPO, MPP1, MPP7, MPST, MRFAP1, MRGPRE, MRPL15, MRPL16, MRPL2, MRPL21, MRPL28, MRPL32, MRPL35, MRPS21, MRTO4, MSANTD2, MSX1, MTFR1, MTG1, MTHFD2L, MTMR1, MTMR14, MTX3, MUS81, MUTYH, MVB12A, MYADML2, MYG1, MYLIP, MYO1C, MYO1E, MYO3B, MYO9B, MYOM2, MYRFL, MZB1, MZT1, NAA16, NADSYN1, NAGLU, NAGPA, NALF1, NAP1L2, NAP1L3, NAP1L5, NAPA, NAPB, NAT16, NAT2, NBEA, NBPF1, NBPF10, NCALD, NCAPD3, NCEH1, NCR3LG1, NDE1, NDFIP1, NDNF, NDRG4, NDST3, NDUFA3, NDUFA5, NDUFA7, NDUFAB1, NDUFB5, NDUFC1, NDUFS3, NDUFS5, NECAP1, NEFH, NEFL, NEFM, NEGR1, NEK6, NELL1, NELL2, NES, NEU3, NEUROD1, NEUROD6, NEXMIF, NFASC, NFATC1, NFATC4, NFKB1, NFKBIA, NIBAN2, NIPAL2, NIPSNAP1, NIPSNAP3B, NKIRAS1, NLRC3, NLRC5, NLRP2, NME1, NME3, NME5, NME6, NMNAT2, NNAT, NNT, NOL4, NOL8, NOS2, NOS3, NOTCH4, NPBWR2, NPFFR2, NPHP3, NPPC, NPTN, NPY, NPY5R, NREP, NRGN, NRIP3, NRN1, NRSN2, NRXN3, NSD1, NSF, NSG1, NSG2, NSRP1, NSUN6, NT5DC2, NTNG1, NUDT11, NUDT13, NUDT21, NUDT7, NUP188, NUP210L, NWD2, NXPH2, OBSCN, OGFOD1, OLA1, OLFM1, OLFM3, OLFM4, OLFML2B, ONECUT2, OPCML, OPN3, OPN4, OPRL1, OR14I1, OR1F1, OR2G6, OR2T10, OR6A2, OR7C1, ORC6, OSBPL6, OSBPL7, OTULIN, P2RX6, P2RX7, P3H4, PABPC1L2A, PABPC4L, PABPN1, PACRG, PACS2, PAK1, PAK3, PAK4, PAK6, PAN2, PAPOLA, PAPOLB, PARM1, PAXX, PBX3, PCDH8, PCDHGA1, PCDHGA9, PCDHGC5, PCED1A, PCF11, PCMTD2, PCNX3, PCP4L1, PCSK1, PCSK2, PCYOX1L, PDGFA, PDK3, PDP1, PDPK1, PDS5A, PDZD11, PEAR1, PELI1, PER1, PFKM, PFN2, PGAM1, PGBD2, PGM2L1, PGM5, PGPEP1, PHETA1, PHF10, PHF19, PHF2, PHF20, PI4K2B, PIAS4, PIBF1, PIDD1, PIEZO1, PIGZ, PIM2, PIM3, PIN1, PITPNA, PJA2, PKM, PKMYT1, PKN2, PKN3, PLAAT2, PLAC8, PLCB3, PLCG1, PLCH1, PLCL2, PLCXD2, PLEKHA7, PLEKHF1, PLOD1, PLOD3, PLXNA4, PLXNC1, PLXND1, PMAIP1, PMS2, PNISR, PNKD, PNMA2, PNMA3, PNMA5, PNMA8B, PNPLA6, PNPO, PNPT1, PODN, POGK, POLA1, POLD1, POLD2, POLE, POLG, POLR2E, POLR2H, POLR2K, POLR3F, POMT2, POR, POU3F1, POU5F1, POU5F2, PPARA, PPBP, PPFIBP2, PPIL1, PPM1D, PPM1E, PPM1J, PPME1, PPP1R13L, PPP2R3B, PPP2R5A, PPP3CA, PPP3CB, PPP3R1, PPP4R1, PPP4R2, PPP4R3A, PPP4R4, PPP6R3, PRAG1, PREPL, PRKAA2, PRKACA, PRKAR2B, PRKCB, PRKD2, PRKD3, PRKX, PRMT2, PRMT8, PROB1, PROSER2, PRPF19, PRPS1, PRPS2, PRRG4, PRRT1, PRRT2, PRRT3, PRRT4, PRSS16, PRSS3, PRSS35, PRSS56, PRTN3, PRX, PSMA3, PSMA4, PSMC3IP, PSMD12, PTBP1, PTDSS1, PTDSS2, PTGER3, PTGES3L, PTGFRN, PTGR1, PTH2R, PTK2B, PTN, PTPN21, PTPN3, PTPRN2, PTPRO, PTX3, PVALB, PWP1, PWP2, PWWP2A, PWWP3A, PYROXD2, R3HCC1L, R3HDM1, RAB11A, RAB27B, RAB37, RAB3A, RAB3C, RAB5A, RAB6A, RAB6B, RAB9B, RAD51AP2, RAD52, RADIL, RAF1, RAI14, RALGAPA1, RAMAC, RAPGEF3, RASD1, RASGEF1B, RASGRP1, RASL10A, RASL11B, RASSF3, RASSF5, RASSF8, RASSF9, RAX, RBCK1, RBFOX1, RBFOX2, RBM17, RBM23, RBM24, RBM33, RBM48, RBM6, RBP4, RCAN2, RCC1, RCOR2, RDH12, REC8, REELD1, REEP1, RELA, RELN, RENBP, REP15, REPS1, RET, RGPD4, RGS16, RGS4, RGS7, RHBDD2, RHOV, RIMS2, RIN2, RIPOR3, RIT2, RNASEH2C, RNF114, RNF128, RNF152, RNF169, RNPEPL1, ROBO2, RORB, RPH3A, RPL22L1, RPS6KA6, RSPO2, RTF1, RTKN2, RTL8A, RTL8C, RTN1, RTN4RL1, RTN4RL2, RUFY1, RUNX3, RWDD2A, S100A13, S100A8, SACK1H, SAFB2, SAMD1, SAMD10, SAMD11, SAMHD1, SAP25, SASH1, SCAI, SCG3, SCLY, SCN1A, SCN1B, SCN2A, SCN2B, SCN8A, SCRT2, SDR16C5, SDR39U1, SDR9C7, SDS, SEMA3F, SEPHS1, SERPINA1, SERPINF1, SERPINF2, SERPINH1, SERTAD1, SERTM1, SETD2, SF3B1, SF3B2, SFN, SFSWAP, SFT2D3, SGF29, SGTB, SH2D6, SH3BGRL3, SH3BP4, SH3GL2, SHANK2, SHC2, SHC3, SHISA3, SHKBP1, SHROOM1, SIDT1, SIGLEC7, SIK1, SIPA1, SIPA1L1, SIRT7, SKIDA1, SLAMF1, SLC17A6, SLC1A6, SLC22A23, SLC22A9, SLC23A3, SLC25A12, SLC25A14, SLC25A29, SLC25A3, SLC26A4, SLC26A8, SLC27A2, SLC32A1, SLC35E4, SLC35G5, SLC38A2, SLC38A8, SLC39A11, SLC43A2, SLC44A3, SLC44A5, SLC4A11, SLC52A3, SLC5A12, SLC5A8, SLC6A12, SLC6A17, SLC6A7, SLC7A8, SLC8A3, SLC9A6, SLC9A7, SLCO4A1, SLF1, SLIT2, SLITRK3, SLITRK4, SLMAP, SMAD6, SMAD7, SMAP2, SMARCC1, SMC1A, SMC5, SMG5, SMG9, SMIM10L2A, SMIM10L2B, SMIM17, SMKR1, SMS, SMYD1, SNAP23, SNAP25, SNAP91, SNCB, SNCG, SNRNP48, SNURF, SNX10, SORT1, SOSTDC1, SOWAHB, SOX13, SPACA6, SPACDR, SPARCL1, SPATA1, SPATA31C1, SPATA31H1, SPEN, SPG11, SPHKAP, SPINDOC, SPINT2, SPOUT1, SRCAP, SRRM2, SRRM5, SRSF12, SRSF6, SST, SSTR4, ST6GALNAC3, ST6GALNAC5, ST8SIA2, ST8SIA3, ST8SIA6, STAG1, STARD13, STARD7, STARD8, STAT2, STAT4, STAT5B, STEAP2, STH, STMN2, STMN3, STON1, STRBP, STRC, STX1B, STX4, STXBP1, STXBP5, STXBP5L, STYXL2, SUB1, SULT1A1, SULT1A3, SULT1A4, SULT2B1, SULT4A1, SUPT20H, SUSD4, SV2A, SV2B, SV2C, SYBU, SYDE1, SYN1, SYNJ1, SYNPR, SYP, SYT1, SYT16, SYT2, SYT4, SYT5, SYTL2, SYTL5, TAC1, TAC3, TACR1, TACR2, TAF1C, TAF7L, TAF8, TAF9, TAFA1, TAFA2, TAGLN3, TANC1, TARBP1, TARBP2, TAS1R3, TAS2R5, TBC1D24, TBC1D30, TBC1D8B, TBX3, TBX6, TCAP, TCF12, TDO2, TDRD6, TDRD9, TDRP, TEAD4, TEKT2, TENM1, TENM2, TENT5A, TEPSIN, TESPA1, THAP3, THOC6, THY1, THYN1, TIAL1, TIGD5, TIMELESS, TIMM17A, TIMM23, TIMM44, TINAGL1, TIPE3, TIPRL, TLCD1, TLR8, TM4SF18, TMC6, TMED8, TMEM102, TMEM107, TMEM130, TMEM140, TMEM143, TMEM150B, TMEM150C, TMEM163, TMEM169, TMEM17, TMEM191C, TMEM215, TMEM233, TMEM45A, TMEM61, TMEM67, TMEM79, TMX3, TMX4, TNFRSF10D, TNS1, TOB2, TOMM20, TOMM34, TOMM6, TOMM70, TOP3B, TOX, TPBGL, TPMT, TRABD, TRANK1, TRAPPC1, TRAPPC2B, TRAPPC6B, TRIM16, TRIM28, TRIM29, TRIM32, TRIM41, TRIM56, TRIM65, TRIM9, TRIP10, TRMT10C, TRMU, TRNP1, TRRAP, TSC2, TSPAN1, TSPAN13, TSPAN7, TSPYL1, TSTD1, TTC27, TTC31, TTC8, TTC9, TTN, TTR, TUBA4A, TUBA8, TUBAL3, TUBB, TUBB2A, TUBB3, TUBB4B, TUBGCP3, TUSC3, TWNK, TXN, TYK2, UBALD2, UBE2L5, UBE2N, UBE2V2, UBL7, UBLCP1, UBXN2A, UCHL1, UCHL5, UCK1, UCKL1, UNC13C, UNC5D, UNC79, UNC80, UPK2, UROD, USH2A, USP11, USP21, USP6, VAMP1, VASH1, VAT1, VDAC1, VDAC3, VGF, VGLL3, VHLL, VMAC, VSIG2, VSNL1, VSTM2A, VSTM2L, VWA5A, VWA7, VWC2, VWC2L, VWDE, WASF1, WASHC4, WDR17, WDR20, WDR47, WDR55, WDR59, WDR5B, WIPF3, WNK4, WNT10B, WNT5B, WNT6, WTIP, WWC2, WWC3, WWTR1, XIRP1, XK, XTBD1, YES1, YPEL2, YPEL5, YWHAB, YWHAG, YWHAZ, YY1AP1, ZBBX, ZBED6, ZBTB1, ZBTB16, ZBTB17, ZBTB20, ZBTB34, ZBTB40, ZBTB44, ZBTB7B, ZC2HC1A, ZC3H11A, ZC3H11B, ZC3H18, ZCCHC8, ZFAND4, ZMAT2, ZMAT4, ZMYND10, ZNF143, ZNF160, ZNF184, ZNF215, ZNF25, ZNF281, ZNF316, ZNF347, ZNF354B, ZNF366, ZNF394, ZNF397, ZNF407, ZNF441, ZNF468, ZNF473, ZNF511, ZNF519, ZNF524, ZNF525, ZNF532, ZNF554, ZNF558, ZNF559-ZNF177, ZNF562, ZNF565, ZNF57, ZNF621, ZNF644, ZNF646, ZNF665, ZNF670, ZNF672, ZNF681, ZNF69, ZNF692, ZNF70, ZNF701, ZNF704, ZNF705G, ZNF730, ZNF761, ZNF765, ZNF785, ZNF804A, ZNF804B, ZNF808, ZNF81, ZNF813, ZNF845, ZNF879, ZSCAN22, ZXDC
Column: Data_Sheet_1.csv--Sup_Table_1_Differentially_Expressed_Genes_DEGs_in_Frontal-WM_bulk_tissue_2198_DEGs_1033_up_1165_down

Genes (176): ABCA1, ADGRF5, ADGRL4, AKR1C1, ANKHD1-EIF4EBP3, ANO2, ATOH8, ATP10D, ATP2A1, ATP5IF1, BCL2L11, BCL6B, BEX1, BZW2, C9orf153, CACNG7, CCDC102A, CD69, CENPL, CERS5, CH25H, CLEC4G, CLIC2, CMPK1, CNOT8, CTDSP2, DSP, EBF1, EIF5A2, EPHX1, ERG, FAM162A, FAM167B, FAM89A, FCGBP, FOXA3, FOXC1, FOXF1, FOXJ1, FOXL2, FOXO4, FOXQ1, FREY1, FRZB, FTCD, FZD4, GABRR2, GADD45A, GAREM2, GBP3, GDF11, GINS1, GJA1, GPALPP1, GPR84, GPX8, H1-4, H4C5, HBB, HDGF, HIGD1B, HIPK1, IFIH1, IL1A, IL1B, IL3RA, IQGAP3, IRF6, ITGA1, ITGA5, ITPRID2, KIF26A, KIRREL2, KLF15, KLHL35, LATS2, LCN10, LDLRAD3, LEF1, LGR4, LMLN, LRP4, LRP5, LRTM3, MAP1LC3A, MCM4, MEX3A, MFGE8, MFSD2A, MGAM2, MID1IP1, MPO, MRAS, MSANTD3-TMEFF1, MSX1, MT-CO1, MTBP, MTRF1L, MTSS2, MYBPC1, NDFIP1, NECAB1, NEDD9, NES, NEU3, NFE2L1, NHEJ1, NLRP2, PABPC4L, PCDH18, PCDH20, PEAR1, PELI2, PHF10, PKMYT1, PKN3, PLEKHA7, PMAIP1, POU3F2, PPP4R2, PPT2, PRKD2, PRKD3, PROSER2, PRPS2, PRTN3, PRX, RBMS2, RCOR2, RFLNB, RHOBTB3, RIMKLB, RND2, RPL34, S1PR1, SASH1, SEMA3F, SEPHS1, SLC23A3, SLC38A2, SLC7A1, SLCO4A1, SMAGP, SMIM3, SPACA6, SPOUT1, SPRYD7, SST, ST6GALNAC3, ST8SIA6, SYNE2, SYS1, TBX15, TBX3, TEAD2, TGFB1I1, TM4SF18, TNFRSF10D, TRIM8, TRIP10, TTR, UBA5, UCK1, USP6NL, VAMP1, VANGL1, VGLL3, VPS33B, VSIG2, WDR38, WEE1, WNT5B, WTIP, WWTR1, ZBTB34, ZNF768
Column: Data_Sheet_3.csv--Sup_Table_3_Differential_Expressed_Genes_DEGs_in_Occipital-WM-bulk_tissue_208_DEGs_155_up_53_down

Genes (585): A2ML1, ABAT, ABCA10, ABCD2, ACAD11, ACBD7, ACTR5, ACTRT3, ADCY2, ADCYAP1R1, ADGB, ADGRA3, ADGRE2, AHCYL2, AHSA1, AIFM3, AIMP1, AIRE, AJM1, AK1, ALDH2, ANAPC2, ANOS1, AQP4, ARFGAP1, ARG2, ARHGAP35, ARHGAP5, ARHGEF10L, ARHGEF26, ARL10, ARMC3, ARRDC3, ARSF, ARX, ASAH1, ASAH2, ASCC2, ASCC3, ASMTL, ASPHD2, ASPNAT, ASTN1, ATAD3B, ATP1B1, ATP6V0E1, ATP6V1A, ATP6V1C1, AZIN1, B3GALT1, B3GALT5, B3GAT2, B3GLCT, BAG3, BAG4, BAIAP3, BBOX1, BCO2, BLMH, BLZF1, BMP2, BMP7, BSCL2, C1QL1, C5orf34, C6orf118, C7orf57, C8orf34, CAB39L, CADM3, CALN1, CALY, CAP2, CARMIL1, CASKIN1, CATIP, CCDC102B, CCDC121, CCDC13, CCDC175, CCDC190, CCDC6, CCDC81, CCNA1, CCR10, CDK2AP1, CDK5, CDS2, CENPP, CEP19, CERKL, CFAP100, CFAP107, CFAP126, CFAP206, CFAP43, CFAP46, CFAP47, CFAP52, CFAP61, CFAP65, CFAP90, CFAP97D2, CH25H, CHAF1B, CHDH, CHORDC1, CHST1, CHST9, CIMAP3, CIMIP2C, CLDN10, CLSTN2, CLU, CLVS2, CLXN, CNMD, CNTFR, CNTN1, COL22A1, CPXM1, CRACD, CRLF1, CRYAB, CSAD, CSDC2, CSRP1, CTNNA2, CTXN1, CXXC4, CXXC5, CYP39A1, CYP4F12, CYP4F3, CYP7B1, DCAF15, DCBLD1, DCDC2, DDAH1, DDB2, DDX59, DISP3, DKK1, DMC1, DMRTA1, DNAAF1, DNAAF3, DNAH1, DNAH2, DNAH7, DNAH9, DNAI1, DNAI3, DNAJA1, DNAJA4, DNAJB1, DNALI1, DNASE2, DNER, DOK5, DPY19L1, DPYSL3, DRC2, DRD1, DRG1, DTX1, DYNLL2, E2F5, EFHC2, EFNA5, EFNB3, ELN, ENHO, ENKD1, EPCIP, EPHA6, EPHB6, ERICH3, ETNPPL, EVL, F5, FABP6, FABP7, FAF1, FAIM2, FAM107A, FAM117A, FAM167A, FAM171A2, FAM171B, FAM181B, FAM187A, FAM199X, FAM43B, FAM81B, FAM8A1, FAT3, FBXL7, FBXO2, FBXO9, FDX1, FGF2, FHIP1A, FHIP1B, FHOD3, FKBP4, FMN2, FNDC1, FOXD4L4, FOXG1, FOXJ1, FOXP4, FSTL3, FUT9, GABRA2, GABRG1, GALNT16, GAREM2, GAS1, GDA, GDPD1, GKAP1, GLIS1, GLRB, GMNC, GMPPB, GPATCH2L, GPM6A, GPM6B, GPR12, GPR88, GPRC5B, GRIA1, GRIN2A, GRTP1, GSG1L, GSTM5, GUSB, H3C6, HACD2, HACD3, HARS2, HCN4, HEATR5A, HEBP1, HOXB2, HPCAL4, HPSE2, HS6ST1, HSD17B1, HSD17B6, HSP90AA1, HSPA1L, HSPA4, HSPA6, HSPA8, HSPA9, HSPB8, HSPD1, HSPE1, HSPH1, HTR1A, HVCN1, ID4, IL17D, IL17RB, IL33, ILDR2, IQCJ, IRGM, IRS2, ITGB3, ITGB8, JAGN1, KAT2B, KCNA5, KCNA6, KCND2, KCNG1, KCNH2, KCNIP3, KCNJ10, KCNJ16, KCNJ3, KCNK1, KCNMA1, KCNN3, KCTD16, KCTD21, KCTD6, KIAA0319, KIAA2012, KLF15, KNDC1, KPNA3, KRT7, KY, LAMB1, LAMP2, LCN10, LCN8, LGI1, LGR4, LHFPL1, LHX2, LHX9, LMNTD1, LMO3, LMO4, LRAT, LRP4, LRR1, LRRC3B, LRRC4B, LRRC61, LRRC8A, LRRC9, LRRIQ1, LRRN1, LRRN2, LRRN3, LSAMP, LYNX1, LYSET, MAFA, MAGEH1, MAGIX, MAOB, MAP1LC3B, MAP3K19, MAPK15, MAPK4, MAPRE2, MARCHF6, MBNL2, ME3, MEAK7, MEGF9, MGAT4C, MGAT5B, MGST1, MKX, MLC1, MOXD1, MPO, MRAS, MRO, MRPS6, MRRF, MSL2, MT1F, MT1G, MT1H, MT3, MTA1, MTSS2, MYBPC1, MYO1G, MYORG, NANOS1, NDRG4, NEDD8, NEUROG2, NICN1, NIM1K, NKAIN3, NMNAT2, NPC1, NPFFR1, NPTXR, NTN3, NTRK2, NUP107, NWD1, NXT2, NYAP1, ODAD1, ORC4, OTOS, P3H2, PALLD, PALM3, PAPPA, PARD6B, PARP15, PBXIP1, PCDH20, PCGF5, PCMT1, PCYOX1, PDCD11, PDE3B, PDE4DIP, PDE7B, PDZD4, PDZRN4, PEG10, PHEX, PHGDH, PHYHD1, PHYHIPL, PINK1, PIRT, PKIA, PLCD3, PLEKHN1, PLIN4, PLIN5, PLK5, PMP22, PNLDC1, PNMA1, PNMA2, POLH, POLR3D, POU3F2, POU3F4, PPARGC1A, PPIL6, PPM1K, PPP1R1B, PPP2CB, PRDX1, PRDX6, PRKRIP1, PRNP, PRPF3, PRRG4, PSAT1, PSTPIP2, PTCHD1, PTGES3, PYGO1, RAB2A, RAB39B, RAB7A, RAB9A, RAMP1, RANBP3L, RASSF9, RBM19, RBM25, RGMA, RGR, RGS9, RGS9BP, RHCG, RHOT1, RHOT2, RIPPLY2, RND2, RNF182, RORB, RSBN1L, RSPH1, RSPH10B2, RSPH14, RSPO2, RTN3, RUFY4, RXRG, SALL2, SALL3, SCFD2, SCG3, SCHIP1, SCRG1, SDR42E2, SELENOP, SEPTIN3, SERPINI2, SERTAD4, SFRP1, SHROOM3, SLC14A1, SLC15A2, SLC16A6, SLC1A2, SLC22A17, SLC25A18, SLC29A2, SLC2A4RG, SLC35E4, SLC35F1, SLC38A1, SLC39A12, SLC44A5, SLC47A2, SLC5A3, SLC5A6, SLC6A9, SLC7A2, SLITRK4, SMIM45, SNAI2, SNN, SNTA1, SNX2, SOWAHA, SOX15, SOX21, SOX6, SOX9, SPAG17, SPHK2, SPMIP6, SPON1, SPPL3, SRP14, ST13, ST6GAL2, STON2, STOX1, STX17, SUSD5, SYT10, SYT12, SYT3, TAFA5, TCP1, TEKT2, TEX15, TIGD4, TLCD4, TLE4, TMBIM6, TMEM151B, TMEM158, TMEM229A, TMEM259, TMEM39B, TMEM47, TMEM54, TMEM74, TMIE, TMT1A, TNFRSF11A, TOB2, TOP3A, TP53RK, TPD52L1, TPP1, TPRG1L, TRAPPC11, TRDN, TRIL, TRMU, TSPAN19, TSPYL4, TTC14, TTC29, TTC9, TTF2, UBB, UBE2QL1, UBTD2, UBXN10, USP43, VANGL2, VHLL, WDR38, WDR49, WIPF2, WNK2, WNT3, XPNPEP2, YJU2B, YPEL2, ZBBX, ZBTB48, ZBTB7C, ZC2HC1C, ZCCHC12, ZDHHC2, ZFAND2A, ZMPSTE24, ZNF106, ZNF175, ZNF223, ZNF66, ZNF676, ZNF700, ZNF707, ZNF766, ZNRF3
Column: Data_Sheet_5.csv--Sup_Table_5_Differentially_Expressed_Genes_DEGs_in_Frontal-WM_blood_vessels_690_DEGs_568_up_122_down

Genes (117): AHSA1, AIRE, ALDH1A3, ANGPTL2, ARHGAP11A, ATOH8, ATP8A2, BAG3, BCAR3, BMP8A, BMX, C7orf25, CACNG3, CCDC60, CD80, CDC42EP4, CEBPB, CFAP157, CH25H, CHORDC1, CHRNA5, CLEC5A, CNN2, CPNE5, DEDD2, DEF6, DHH, DNAH8, DNAJB1, FAM167B, FAM216B, FKBP4, GAD1, GPR35, GRIK2, GSTCD, HAMP, HSPA8, HSPH1, HYAL1, IL1B, IRF2BPL, IRX3, JADE2, JDP2, JUND, KCNA1, KCNH1, KCNH7, KCNIP4, KCNJ12, KCNJ6, KIF12, KLF15, KLRD1, LCN10, LCN6, LRRC71, LRRC8A, MAFA, MAGOHB, MARS2, MDM4, MICAL2, MRPS6, MSX1, MTX1, MUC4, MYO1G, MYORG, NELL1, NTN1, PARD6A, PCDH8, PCSK2, PLIN4, PNMA3, PRR29, RAB3C, RANBP3L, RBM25, RIC8A, RNF43, RSPH10B2, RUNX1, RXFP1, SEPHS1, SERPINH1, SH3BP1, SLC11A1, SLC4A10, SLC5A3, SNAP25, SPAG17, SPINDOC, SRRM1, SYP, SYS1, SYT1, THAP11, TMEM115, TMPPE, TOB2, TPST2, TRIM16, TSHZ1, UNC13A, UTP6, VGF, VSNL1, WDFY4, ZC3H12A, ZFAND2A, ZNF268, ZNF441, ZNF77, ZRANB2
Column: Data_Sheet_7.csv--Sup_Table_7_Differentially_Expressed_Genes_DEGs_in_Occipital-WM_blood_vessels_133_DEGs_70_up_63_down

Genes (119): AEN, AIF1, AQP9, ASGR2, B3GNT5, BLNK, C1QA, C1QC, C1orf162, C3AR1, C5AR2, CARD9, CCN1, CD4, CD68, CD86, CDH18, CHAC1, CIART, CLEC9A, COXFA4, CPNE4, CSF1R, CSF2RA, CYP19A1, CYP2S1, DAGLB, DIAPH2, DOCK8, DUSP2, EIF4E1B, FAM13A, FCGR2A, FCGR2C, FCGR3A, GFUS, GLIPR1, GNA15, GPR34, GPR61, GPRIN3, GSDME, H2BC17, HAVCR2, HELZ2, HLA-DMA, HLA-DMB, HLA-DRA, HMOX1, HPGDS, HSPA6, HTR5A, HYAL2, IER5, IL16, IL18, IL21R, IQGAP3, IRF8, ISY1-RAB43, JPT1, KIF14, KLHL6, LAPTM5, LAT2, LPAR5, LYVE1, MAMDC2, MCEMP1, MS4A4A, MS4A6A, MS4A7, MSR1, MYCL, MYH7, MYO7A, NAALAD2, NCAPG, NCKAP1L, NOS3, NPIPA5, ONECUT2, P2RY12, PARVG, PCSK1, PKD2L1, PLAGL1, PLB1, PLEKHA2, PPP1R15A, PRF1, PTGS1, PTTG1, RAD51AP1, RGS10, RNASET2, ROBO4, ROS1, RRM2, RTKN2, S100A12, SCG2, SCIN, SELE, SERPINF1, SLC2A5, SLC7A8, SMAP2, SORCS1, SPAG5, SRPX, TGFBI, TLR7, USH2A, USP6, VMO1, VSIG4, WAS, ZCCHC24
Column: Data_Sheet_11.csv--Sup_Table_11_High_WMH_vs_Low_WMH_Differentially_Expressed_Genes_DEGs_in_Occipital-WM_Bulk_Tissue

Genes (62): ANKEF1, ANXA1, ARL6IP5, B3GLCT, B4GAT1, BAMBI, BBOF1, CACNA1C, CCDC39, CCNA1, CD36, CFAP184, CFAP46, CFAP69, CIMIP2B, CIMIP2C, CIMIP5, CLIC6, COPRS, CREB3L4, DYDC2, EFNB3, F2RL3, FNDC1, GINS4, GMNC, GPC4, GPX8, GRIN3B, H2AC18, HAL, HEXD, HSH2D, HSPD1, KDR, KIF9, LILRA5, LZTS3, MLF1, MOB4, NNAT, NPIPA5, NUDT4, PAOX, PCSK7, PIK3C2B, PLTP, PPARGC1A, PPIL6, PRR29, PTPRQ, RAB23, RPL11, SLC4A11, SPA17, SPEF1, SRP14, TMEM47, USP6, WDR38, WLS, ZC2HC1C
Column: Data_Sheet_12.csv--Sup_Table_12_High_WMH_vs_Low_WMH_Differentially_Expressed_Genes_DEGs_in_Occipital-WM_Blood_Vessels

Paper: PMC11753232
